Gene lists read by software from the paper's tables and supplementary files (Rummagene). Names were converted to human gene symbols, whatever the organism studied; row order is not kept.

Genes (6): BATF, BNC2, CYP1A1, NOTCH2, RORA, RORC
Column: pone.0122372.s005.doc-0-Unnamed_0
Caption: normalized to rs9 house keeping gene. The sequences of the oligonucleotides are shown in **S2 Table**  Primer oligonucleotide sequences.(DOC)  Click here for additional data file

Paper: PMC4393221
